Paper: PMC13507089
Source: Rummagene, which extracts columns of genes from supplementary tables. Genes are given as human symbols even where the study used another organism, and not in the table's order.

Column: 41467_2026_74928_MOESM3_ESM.xlsx-Table_S20-Gene
Genes (713): A2M ABCA8 ABCC3 ABCC9 ACE2 ACSL5 ACTA2 ACTB ACTC1 ACTG2 ACTN1 ADAM12 ADAM28 ADAMDEC1 ADAMTS9 ADAMTSL3 ADGRG6 ADH1B ADIRF AFP AGPAT2 AGR2 AGR3 AGT AHNAK2 AHSP AIMP2 AKAP12 AKAP7 ALAS2 ALDH1A1 ALDOB ALS2CL AMN ANGPT2 ANO1 ANO9 ANOS1 ANPEP ANXA1 ANXA4 AOC1 APC2 APLNR APLP1 APOA1 APOB APOC3 APOE AQP8 ARFGEF3 ARID3A ARL4A ARL4D ASB2 ASCL2 ASPN ASS1 ATP1B1 ATP6V1G2 BASP1 BCHE BEX1 BEX2 BGN BHLHE40 BMP4 BMP5 BOC C19orf33 C1QTNF3 C1orf56 C3 C7 CA1 CAPN6 CAV1 CAV2 CCDC152 CCL11 CCL19 CCL2 CCL21 CCN1 CD14 CD19 CD24 CD52 CD68 CD74 CD9 CDH1 CDH17 CDH19 CDH5 CDHR2 CDHR5 CDS1 CDX2 CEACAM7 CEBPA CEL CELF3 CES1 CFL2 CGN CHGA CHL1 CHODL CHP2 CHPT1 CHRM2 CHRM3 CHRNA3 CHST13 CKB CLASP2 CLCA1 CLDN2 CLDN3 CLDN4 CLDN5 CLDN7 CLRN3 CMTM8 CNKSR1 CNN1 CNTN1 COL13A1 COL14A1 COL15A1 COL1A1 COL1A2 COL21A1 COL26A1 COL28A1 COL2A1 COL3A1 COL6A6 CORO1A COXFA4L3 CPE CPXM2 CRABP1 CRABP2 CRMP1 CRYAB CSRP1 CTHRC1 CTSA CTSC CTSD CTSH CUBN CXCL14 CYP26B1 CYP2C9 CYP2W1 DCN DCX DDC DES DGAT1 DHRS11 DLK1 DLL1 DMD DNASE1 DNER DPP6 DPT DPYSL3 DSTN EBF1 EBF2 EBF3 ECRG4 ECSCR EDIL3 EDNRA EFEMP1 EFNA1 EGFL6 EGFLAM EGR1 EHBP1L1 ELAVL4 ELF3 ELMO3 ELN ENC1 ENO2 EPCAM EPHA2 EPS8L2 EPS8L3 ERBB3 ESPN ETS1 ETS2 ETV6 EZR F13A1 F2RL1 F3 FABP1 FABP2 FABP3 FABP4 FABP5 FAM3D FBLN1 FBLN2 FBLN5 FBN1 FBXL16 FBXO32 FCGBP FGFR3 FIBIN FLNA FLRT2 FLT3 FMO1 FN1 FNDC1 FOLH1 FOXA2 FOXD3 FOXF1 FOXF2 FOXP2 FOXS1 FRZB FTH1 FTL FXYD3 FZD6 FZD7 G0S2 GAL GAP43 GAS1 GASK1B GCG GCNT1 GDAP1L1 GDF15 GFRA3 GGT1 GIPC2 GJA1 GJA4 GJA5 GK GNG3 GNG4 GNS GOLT1A GPA33 GPC3 GPC6 GPR15LG GPR160 GPR35 GPRC5A GREM1 GREM2 GRK3 GSTA1 GSTA2 GUCA2A GUCY1A1 HACD1 HAND1 HAND2 HBA1 HBA2 HBB HBG1 HBG2 HBM HBZ HDHD3 HES6 HEYL HHIP HHLA2 HLA-B HLA-DRA HMGCS2 HMOX1 HNF4A HOXA5 HOXB2 HOXB5 HPN HSBP1L1 HSD17B2 HSPB1 HSPB7 HTRA1 HTRA3 ICAM1 ID1 ID2 IGFBP3 IGFBP5 IGFBP7 IGFN1 IHH IL2RG INA INSM1 IRAG1 ISL2 ISLR ITGA1 ITGA7 ITGA9 ITIH5 JAG1 JPH2 KCNH2 KCNJ8 KCNK3 KCNMA1 KCNMB1 KCTD12 KDR KHK KIF12 KIF1A KIF21A KIF5A KIT KLF2 KLF5 KRT17 KRT18 KRT19 KRT8 L1CAM LAD1 LAMB3 LBH LCN15 LDLRAD3 LGALS14 LGALS2 LGALS3 LGALS4 LGR5 LHFPL6 LIMS2 LLGL2 LMO2 LMOD1 LMTK1 LRIG1 LRRC3B LRRC75A LTB LTC4S LTK LUM LYN LYVE1 LYZ MADCAM1 MAF MALL MAMDC4 MAP1B MAP2 MAP3K20 MAP6 MAPK10 MATN2 MCAM MDH1 MEIS2 MELTF MEP1A MERTK MEST MFAP4 MGP MIA MISP MKI67 MLLT11 MLXIPL MMRN1 MOGAT2 MOGAT3 MOXD1 MPZ MS4A4A MSLN MSRB3 MT-CO1 MT-ND2 MT1E MT1F MT1G MT1H MT1M MT1X MT2A MTCL1 MTTP MUC13 MUC17 MUC2 MXD1 MYC MYH11 MYH14 MYL4 MYL6 MYL9 MYLK MYO1A MYO1D MYO7B MYOCD NAALAD2 NBEA NCALD NCOA7 NDRG1 NDRG4 NEFL NEFM NET1 NEU1 NFIB NGFR NHERF1 NIBAN1 NID2 NKAIN4 NKX2-3 NKX3-2 NNAT NOTCH3 NPNT NPR3 NPY NR2F1 NRP1 NRP2 NRSN1 NRTN NSG1 NSG2 NTN1 NTRK3 NTS OAT OGN OLFM1 OLFML2A OLFML2B OSR1 P2RX1 PADI2 PALLD PAMR1 PARD6G PAX5 PBLD PBX3 PCP4 PCSK1N PDE5A PDGFC PDLIM1 PDLIM3 PDLIM7 PECAM1 PEG10 PENK PEPD PERP PHGR1 PHKG1 PHOX2A PHOX2B PITX1 PLK2 PLN PLP1 PLVAP PNCK PODXL POF1B POSTN PPARG PPFIBP2 PPP1R12B PPP1R1A PPP1R3B PRAC1 PRCP PRKAR2B PRND PRPH PRR13 PRR15L PRRX1 PRSS3 PRSS35 PRSS8 PRUNE2 PSD PTCH1 PTGIS PTP4A1 PTPRB PTPRC PTPRD PTX3 PYY RAB17 RAB25 RAB29 RAB3C RAB3IL1 RAD1 RAMP1 RAMP2 RARRES1 RASSF7 RBM47 RBP2 REEP6 RELN RET RGS2 RGS5 RHOF RIMS3 RNASE1 RND2 RNF128 RNF6 RRAD RSPO1 RSPO2 RTN1 S100A14 S100A4 S100A8 S100A9 S100B S100P SBSPON SCARA5 SCG3 SCGN SCT SDCBP2 SELENOM SELENOP SEMA3D SEMA5B SEPTIN4 SERPINA1 SERPINE2 SERPINI1 SFRP1 SFRP2 SHISA3 SI SLC15A1 SLC17A5 SLC19A3 SLC25A37 SLC25A4 SLC26A2 SLC26A3 SLC30A1 SLC30A10 SLC36A1 SLC37A4 SLC39A14 SLC39A5 SLC40A1 SLC44A4 SLC46A1 SLC5A12 SLC6A8 SLC7A7 SLIT3 SLMAP SMIM22 SMIM24 SMOC2 SMTN SNAI2 SNAP25 SNCG SOAT2 SORBS1 SOX10 SOX6 SOX7 SPARC SPARCL1 SPEG SPINT1 SPINT2 SPOCK1 SPOCK3 SPP1 SRI SRPX SST ST14 ST6GAL2 ST6GALNAC1 STAB2 STARD10 STMN1 STMN2 STMN4 STON2 SULF1 SULF2 SULT1A1 SULT1B1 SULT1E1 SVEP1 SVIL SYNM SYNPO SYNPO2 SYT1 TACR2 TAGLN TAGLN3 TBX2 TBX3 TCF21 TCIM TDP2 TENM3 TENM4 TES TFEB TFF3 TFPI TGFBI THBS2 THSD4 THY1 TIE1 TJP3 TLX2 TM4SF1 TM4SF20 TMEM100 TMEM141 TMEM176A TMEM176B TMEM37 TMEM45B TMEM59L TMPRSS2 TMPRSS4 TNC TNFSF10 TNMD TNXB TOP2A TOX TPM1 TPM2 TRAF5 TSPAN1 TSPAN11 TSPAN8 TTC9B TTR TTYH1 TUBA1A TUBB2A TUBB2B UBE2C UCHL1 UGT2A3 UGT2B17 UNC5B USH1C VAMP8 VAT1L VCL VGLL3 VIL1 VIM VIP VSTM2L VWF WFDC1 WIF1 WT1 XPNPEP2 ZFHX4 ZFP36 ZFPM2 ZG16

Column: 41467_2026_74928_MOESM3_ESM.xlsx-Table_S21-Gene
Genes (660): ABCA5 ABCC3 ABCC9 ACE2 ACP5 ACSL5 ACTA2 ACTC1 ACTG2 ACTN1 ACY3 ADAM12 ADAMDEC1 ADD2 ADIRF AFP AGPAT2 AGR2 AGT AHSP AKAP12 AKAP7 ALDH1A1 ALDOB ALKAL2 ALPI ALS2CL AMN ANG ANGPT2 ANKDD1B ANO1 ANO9 ANOS1 ANPEP ANXA1 ANXA4 AOC3 APLNR APOA1 APOA4 APOB APOC3 APOE ARHGAP20 ARHGAP27 ARHGEF10L ARHGEF16 ARID3A ASAH1 ASCL2 ASPN ASS1 ATP1A1 ATP2A3 ATP8B3 BAG2 BCHE BEX1 BICDL2 BNIP3 BOC BTNL3 C11orf86 C19orf33 C1QTNF12 C1QTNF3 C1R C1orf56 C3 C3orf70 C7 CA1 CA7 CADPS2 CAMSAP3 CAPN6 CAVIN2 CCDC152 CCDC183 CCL19 CCL21 CCN1 CCN2 CD14 CD19 CD68 CD74 CD82 CDH17 CDH5 CDHR2 CDHR5 CDKN1A CDKN2B CDKN3 CDO1 CEACAM7 CEBPA CEL CES1 CES2 CGN CGNL1 CHGA CHP2 CHRNA3 CHST13 CKAP4 CKB CLCA1 CLDN3 CLDN4 CLDN5 CLDN7 CLIC4 CLIC5 CLRN3 CMTM7 CNFN CNKSR1 CNN1 CNP CNTN1 COL12A1 COL14A1 COL1A1 COL1A2 COL2A1 COL3A1 COL5A3 COL6A6 COLEC12 COXFA4L3 CPE CPS1 CPXM2 CRABP1 CRABP2 CRYAB CSRP1 CST3 CTSA CTSC CTSD CTSH CUBN CXCL13 CXCL14 CYP2W1 CYP3A5 CYTL1 DCN DEFB1 DEGS2 DES DGAT1 DGAT2 DHRS11 DLG2 DLK1 DNASE1 DPP7 DPT DPYSL3 DSC2 DSTN DUSP28 EBF1 EBF2 EBF3 ECSCR EDNRA EFNA1 EGFL6 EGFLAM EGR3 ELAVL4 ELF3 ELMO3 ELN ENPP7 EPCAM EPHA1 EPHA3 EPS8L2 EPS8L3 ESAM ESPN ETS1 ETV6 EZR F13A1 F3 FABP1 FABP2 FABP5 FAM3D FAM89A FBLN1 FBLN2 FBXO2 FBXO32 FCGBP FGFR3 FIBIN FJX1 FLNA FLRT2 FLT3 FLT4 FMO1 FNDC1 FOS FOSB FOXA2 FOXD3 FOXF1 FOXF2 FRZB FTH1 FTL FXYD1 FXYD2 FXYD3 FZD1 G0S2 GADD45B GAL GALE GALM GAP43 GCG GCHFR GDNF GDPD2 GFRA2 GFRA3 GGCX GGT1 GJA1 GJA4 GK GNG3 GNS GOLT1A GPA33 GPC3 GPM6A GPR15LG GREM1 GREM2 GRP GSTA1 GSTA2 GUCA2A GUCA2B GUCY1A2 H1-2 HAND2 HBA1 HBA2 HBB HBG1 HBG2 HBM HBZ HDHD3 HES6 HHIP HLA-B HMOX1 HNF4A HOXB5 HPN HSPB1 HSPB7 HSPB8 IGFBP3 IGFBP5 IGFBP7 IGFN1 IGSF9 IL17D IL40 INAVA INSM1 ISL2 ISLR ITGA1 ITGA7 ITIH5 JAG1 KCND3 KCNJ8 KCNMA1 KCNMB1 KCNS3 KHK KIF12 KIF16B KIT KLF2 KLF4 KRT17 KRT18 KRT19 KRT8 L1CAM LAD1 LAMB3 LBH LDB2 LDB3 LGALS1 LGALS14 LGALS2 LGALS3 LGALS4 LGI2 LGR5 LHFPL6 LMOD1 LMTK1 LPIN3 LRIG1 LRRC17 LRRC75A LRRN1 LTBP1 LUM LYVE1 MADCAM1 MALL MAMDC4 MAP1B MAP6 MAPK13 MARCKS MARVELD3 MATN2 MELTF MEP1A MERTK MEST METRN MFAP4 MGP MIA MISP MKI67 MLXIPL MMP16 MMRN1 MOGAT2 MOGAT3 MPZ MSC MSLN MSRB1 MSRB3 MST1 MT1F MT1G MT1H MT1M MT1X MT2A MTCL1 MTTP MUC12 MUC13 MUC17 MUC2 MVP MYC MYH11 MYH14 MYL9 MYLK MYO1A MYO7B NAPRT NAV3 NCALD NDRG1 NEFM NEU1 NGEF NGFR NHERF1 NHERF4 NHSL1 NID2 NKX2-3 NNAT NR1H4 NR2F1 NR2F2 NR4A1 NR4A2 NRP1 NRTN NTRK3 NTS OAT OGN OLFM1 OLFML2A OLFML2B OLFML3 OSR1 OXT P2RX1 P2RY11 PADI2 PAMR1 PAPSS2 PAQR4 PARM1 PAX5 PBLD PBX3 PCK1 PCK2 PCP4 PCSK1N PDGFC PDGFD PDLIM1 PDLIM3 PDLIM7 PECAM1 PEG10 PEG3 PENK PEPD PERP PGPEP1 PHGR1 PHOX2A PHOX2B PIP5K1B PITX1 PKP3 PLAC9 PLAT PLEKHG6 PLK2 PLP1 PLVAP PNCK POF1B POSTN PPP1R1A PPY PRAC1 PRAP1 PRCP PRKAR2B PRND PROC PRPF39 PRPH PRR13 PRRT1 PRRX1 PRSS23 PRSS3 PRSS35 PRSS8 PSD PTN PTPRB PTPRC PTPRD PTX3 PYY RAB17 RAMP1 RARRES1 RBM47 RBP2 RBP4 RBPMS RDH10 RDH5 RELN REN RGCC RGL1 RGMA RGS2 RGS5 RHOF RHOJ RIPOR2 RNASE1 RNF128 RNF186 RSPO1 RSPO2 RTN1 RUNDC3A S100A14 S100B SBSPON SCT SDCBP2 SELENOP SEMA3B SEMA3G SEMA5A SEMA5B SEPTIN11 SERPINA1 SERPINE2 SERPINF1 SETD7 SFRP1 SFRP2 SHISA3 SI SLC15A1 SLC19A3 SLC1A1 SLC23A3 SLC25A4 SLC26A2 SLC26A3 SLC27A2 SLC2A5 SLC36A2 SLC37A4 SLC39A4 SLC39A5 SLC3A1 SLC40A1 SLC44A4 SLC46A1 SLC46A3 SLC51B SLC5A12 SLC6A19 SLC6A8 SLC7A7 SLC9A3 SLIT3 SLITRK6 SLMAP SLPI SMIM22 SMIM24 SMLR1 SMOC2 SMTN SNCG SOAT2 SOCS3 SORL1 SOX10 SOX6 SPARC SPARCL1 SPEG SPINT1 SPINT2 SPP1 SRPX SST ST3GAL5 ST8SIA1 STMN2 STMN4 SULF2 SULT1B1 SULT1C2 SUSD2 SVIL SYNC SYNM SYNPO2 TACR2 TAGLN TAGLN3 TCF21 TENM3 TFEC TFF3 TFPI TGFB1 TGM2 THBD THBS2 THY1 TJP3 TLCD5 TM4SF1 TM4SF20 TM4SF4 TMBIM1 TMEM119 TMEM141 TMEM176A TMEM176B TMEM184A TMEM37 TMEM45B TMPRSS2 TMPRSS4 TNFRSF14 TNMD TNXB TOP2A TOX TPH1 TPM1 TPM2 TPPP3 TPSG1 TRIM63 TRIM69 TSPAN1 TSPAN11 TSPAN8 TTC9B TTR TTYH1 TUBA1A TUBB2A TUBB2B TUBB3 TWIST1 TWIST2 UBAP2 UBE2C UCHL1 UGT2B17 UNC5B UNC5CL UPK3A UPK3B USH1C VAMP8 VCL VIL1 VIM VIP VWF WDR54 WFDC1 WIF1 WNT11 WT1 XDH XPNPEP2 ZFP36 ZFPM2 ZG16 ZNF239

Column: 41467_2026_74928_MOESM3_ESM.xlsx-Table_S22-Gene
Genes (1024): A2M ABCA5 ABCB1 ABCC9 ABCD3 ABCG1 ABCG2 ABHD17C ABHD3 ABRACL ACAA2 ACAP1 ACAT2 ACE2 ACHE ACKR1 ACOX1 ACSS2 ACTA2 ACTB ACTC1 ACTG1 ACTG2 ADAM33 ADAM9 ADAMDEC1 ADAMTS1 ADGRA2 ADH1B ADIRF ADM ADTRP AEBP1 AGR2 AHCYL2 AKAP12 AKAP19 AKAP7 AKR1B10 ALAS1 ALDH18A1 ALDOC ANKRD37 ANKRD40CL ANPEP ANTXR2 ANXA1 ANXA2 ANXA4 AOC1 AOC3 AOPEP AP1AR APLNR APOD APOE APPL2 AQP8 AREG ARHGAP45 ARHGDIB ARL14 ARL4A ARL5B ARL6IP5 ARPC3 ARRDC4 ASCL2 ASPN ASS1 ATE1 ATF3 ATOSB ATP1A1 ATP1B1 ATP1B3 ATP5MK ATP5PF ATP6V1G1 ATP8A1 B2M B3GALT5 B3GNT5 B4GALT1 B4GALT4 BCAR3 BCAS1 BCL10 BDKRB2 BEST4 BEX3 BGN BHLHE40 BHLHE41 BIRC3 BMP2 BMP3 BNIP5 BTG2 BTNL3 BTNL8 C11orf86 C11orf96 C12orf75 C18orf32 C1QB C1QTNF1 C1R C1S C1orf116 C1orf210 C2CD2L C3 C3orf85 C7 C8orf33 CA1 CA2 CA4 CA7 CAB39 CALD1 CALM1 CAMK2N1 CAPN2 CAPN8 CASP10 CASP7 CAV1 CAVIN2 CAVIN3 CCDC3 CCDC80 CCL15 CCL19 CCL20 CCL21 CCL28 CCN1 CCN2 CCNB2 CCNG2 CCNYL1 CD14 CD164 CD177 CD19 CD24 CD52 CD55 CD74 CD79A CD79B CD81 CD9 CDA CDC42EP3 CDC50B CDCA3 CDCA7 CDH1 CDH17 CDH5 CDHR2 CDHR5 CDKN1A CDKN2B CDV3 CEACAM1 CEACAM5 CEACAM6 CEACAM7 CEBPD CEBPG CES1 CES2 CES3 CFD CFDP1 CFH CFL2 CGN CHGA CHMP1B CHMP2B CHMP5 CHP1 CHP2 CHRDL1 CHRNA3 CIDEC CKB CKS2 CLASP2 CLCA1 CLCA4 CLCN2 CLCN3 CLDN23 CLDN4 CLDN5 CLDN7 CLDN8 CLIC5 CLSTN3 CLU CMAS CNIH4 CNKSR3 CNN1 CNNM4 CNST COBL COL12A1 COL17A1 COL18A1 COL1A1 COL1A2 COL3A1 COL4A1 COL4A2 COL6A1 COL6A2 COL6A3 CORO1A CORO2A COX17 COX7A1 COX7B COXFA4L3 CPE CPNE8 CRIP2 CRYAB CRYBG2 CSPG4 CSRP1 CSRP2 CTNNA1 CTNND1 CTSA CTSC CTSD CTSH CTSL CTSS CTSZ CXADR CXCL12 CXCL14 CYCS CYFIP1 CYP3A5 CYSTM1 DAZAP2 DCK DCN DDIT4 DDX60 DEDD2 DEF6 DEFB1 DENND2A DEPP1 DES DHCR24 DHRS9 DKK3 DMBT1 DNAJB1 DSC2 DSG2 DUOX2 DUSP1 DUSP5 DUSP6 DYNLL1 EBF1 EDN1 EDN3 EEF2K EFEMP1 EFNA1 EFNB2 EGFL7 EGLN1 EGLN3 EGR1 ELAVL4 ELF4 ELN EMILIN1 EMP1 ENDOD1 EPB41L4B EPCAM EPHA2 EPPK1 EPS8 EPS8L1 ERLN ERO1A ERRFI1 ETS1 ETS2 ETV6 EVL EZR F11R F2RL1 F3 FABP1 FABP2 FABP5 FADS3 FAM107A FAM110C FAM13A FAM177A1 FAM3D FAM43A FBLN1 FBLN2 FBXO32 FCGBP FDCSP FDFT1 FDPS FEM1C FGFBP1 FHL1 FHL2 FLNA FLNB FLNC FLT3 FMO5 FN1 FOS FOSB FOXA2 FOXF1 FOXF2 FRMD4B FRZB FSTL1 FTH1 FUCA1 FXYD3 FXYD6 GADD45A GAL GALNT12 GALNT7 GAP43 GBP3 GCG GCNT3 GDA GDF15 GDPD2 GGA2 GGT5 GHITM GJA4 GLDN GLRX GLTP GMFG GNA13 GNG11 GNG12 GNG5 GPA33 GPD1L GPD2 GPNMB GPR153 GPRC5A GPX3 GRAMD2B GREM1 GREM2 GRTP1 GSKIP GSN GUCA2A GUCA2B GUCY2C GYPC H1-2 H2AC6 H2AZ1 H2BC5 HAND2 HBA2 HBB HBEGF HCLS1 HEPACAM2 HEPH HES6 HHLA2 HIGD1A HINT1 HK2 HKDC1 HLA-A HLA-B HLA-C HLA-DMA HLA-DMB HLA-DPA1 HLA-DPB1 HLA-DQB1 HLA-DRA HLA-DRB1 HLA-F HMCN2 HMGB2 HMGCR HMGCS1 HPGD HSBP1L1 HSD17B11 HSD17B2 HSPA1A HSPA1B HSPB3 HSPB6 HTATIP2 IBTK ICAM2 ID1 IDI1 IDS IER2 IER3 IFI27 IFITM2 IFITM3 IFNGR1 IFNGR2 IFRD1 IGFBP3 IGFBP5 IGFBP6 IGFBP7 IGSF9 IL10RB IL1B IL22RA1 IL2RG IL32 IL6R INAVA INO80C INPP1 INSIG1 INSL5 INSM1 IQGAP2 IRAG1 IRF6 IRF8 ISG20 ITGA1 ITGA5 ITGA7 ITGB2 ITIH5 ITLN1 ITM2A ITM2B ITPRID2 IVNS1ABP JCHAIN JOSD1 JPT1 JUN JUND JUP KCNJ8 KCNK1 KCNK5 KCNMB1 KCTD5 KIAA1217 KIAA1671 KIT KLF10 KLF2 KLF3 KLF4 KLF6 KRT20 KRT8 LAMA1 LAMA3 LAMA4 LAMB3 LAMC1 LAMC2 LAMTOR3 LAPTM5 LCN2 LDHA LDLR LGALS1 LGALS3 LGALS9C LGR4 LGR5 LIMD2 LIPH LITAF LMO7 LMOD1 LMTK2 LPIN2 LRP4 LRRC1 LRRC19 LRRC75A LSP1 LSR LTB LTK LUM LY75 LYPD8 LYZ MACIR MADCAM1 MAFF MAL2 MALL MAOA MAP1B MAP1LC3B MAPK6 MARCKS MARVELD3 MBOAT2 MCAM MCL1 MCM3 MCM6 MCUR1 MDK MEP1A MERTK METRNL MFAP4 MFGE8 MFSD2A MGAT4A MGP MGST1 MGST3 MIDN MIER3 MISP MKI67 MMP2 MMP28 MMUT MOB3B MPC1 MRGPRF MS4A12 MSL3 MSLN MSMO1 MSN MT-CO1 MT1G MT1H MT1M MT1X MTMR11 MUC12 MUC13 MUC17 MVD MXD1 MXI1 MYADM MYC MYH11 MYL12A MYL12B MYL9 MYLK MYO15B MYO1D MYO1E MYO5B MYORG NAAA NAMPT NCEH1 NCF1 NCK1 NCOA7 NDFIP2 NDRG1 NDUFA1 NEDD9 NET1 NEXN NHERF1 NHERF4 NIBAN1 NKX2-3 NNMT NOTCH3 NPAS2 NPC1 NPEPPS NR1I2 NR3C2 NR4A1 NT5C3A NUSAP1 OAF OAS1 OCIAD2 OCLN ODC1 OGN OLFM4 OLFML3 OSTM1 OTOP2 P2RX1 P2RY1 P3H2 P4HA2 PACSIN2 PADI2 PAG1 PALLD PAM PANK3 PAPSS2 PARD6B PARM1 PARP1 PARP12 PARP4 PAX5 PBLD PCK1 PCOLCE PCSK1N PCSK6 PDCD4 PDCD6IP PDE9A PDGFRB PDLIM1 PDLIM3 PDLIM7 PECAM1 PELI1 PERP PEX26 PFDN4 PFKP PGCKA1 PHGR1 PHLDA2 PHOX2B PI3 PIGR PIGZ PIM1 PIP5K1B PITX1 PKIB PLA2G10 PLA2G2A PLAAT2 PLAC8 PLAC9 PLAUR PLCD3 PLCXD1 PLD1 PLEKHA2 PLEKHB2 PLGRKT PLIN3 PLK3 PLOD2 PLP1 PLPP1 PLS1 PMP22 PNP PNPLA2 PODN POF1B PON2 POSTN POU5F1 PPARD PPARG PPP1R14A PPP1R14C PPP1R15A PPP2CB PRAP1 PRCP PRDM1 PRDX6 PRELID2 PRELID3B PRELP PRKAG2 PRKCD PRR13 PRR15 PRR15L PRSS22 PRSS23 PRSS3 PRUNE2 PSCA PTGDS PTGER4 PTK6 PTP4A1 PTP4A3 PTPN21 PTPRB PTPRC PTPRF PTPRH PTPRJ PTTG1 PTTG1IP PYROXD1 PYY RAB11FIP1 RAB6A RAB9A RAC2 RANBP1 RAP1B RAP2B RASGRP2 RBM47 RBPMS RCAN1 RCAN2 REG4 RETREG1 RETSAT RGMB RGS2 RGS5 RHOB RHOF RHOU RHPN2 RIOK3 RIT1 RND3 RNF103 RNF128 RNF152 RNF19B RNF7 RPL22 RPL22L1 RPS23 RRAGC RRM2 RSAD2 RSPO1 RSPO2 RTN4 S100A10 S100A4 S100B S100P SAMD9 SAT1 SC5D SCARB1 SCIN SCNN1B SCNN1G SDCBP2 SDHD SEC14L1 SECTM1 SELENOK SELENOM SELENOP SELENOS SEMA3C SEMA4B SEMA6A SEPHS2 SEPTIN1 SERPINB1 SERPINB8 SERPING1 SERTAD1 SF3B6 SFN SGCA SGK1 SGK2 SH3BGRL2 SHOC2 SI SIAE SIPA1L3 SKP1 SLC16A1 SLC16A3 SLC16A9 SLC17A4 SLC17A5 SLC1A1 SLC20A1 SLC20A2 SLC25A24 SLC25A25 SLC25A5 SLC26A2 SLC26A3 SLC2A1 SLC35D1 SLC35D2 SLC35F2 SLC39A14 SLC3A1 SLC40A1 SLC46A3 SLC4A4 SLC51B SLC5A1 SLC60A1 SLC6A19 SLC6A8 SLC9A3 SLCO2A1 SLPI SMAD3 SMAP2 SMIM14 SMIM24 SMIM31 SMIM5 SMOC2 SMPD1 SMPDL3A SNCG SNRK SNRPD1 SNRPN SNX9 SOCS3 SORBS1 SORL1 SOWAHA SOWAHC SOX10 SOX6 SP100 SPARC SPARCL1 SPATS2L SPEG SPIB SPINK5 SPINT2 SPPL2A SPRY2 SPTSSA SQLE SQSTM1 SRGN SRI SRSF5 SST ST3GAL4 STK17A STK24 STMN1 STOM STX3 STYK1 SULT1A2 SULT1B1 SUSD6 SYNPO2 SYTL2 TAGLN TAX1BP3 TBX10 TBX2 TCEAL3 TCEAL4 TCF3 TCF7L2 TCIM TDP2 TENT5A TESK2 TFF1 TFG TFPI TFRC TGFB1I1 TGFBR3 TGM2 THBS1 THY1 TICAM1 TIMP3 TLCD4 TLNRD1 TLR3 TM4SF1 TMBIM1 TMCC3 TMCO1 TMEM158 TMEM164 TMEM171 TMEM236 TMEM238L TMEM37 TMEM45B TMEM59 TMEM94 TMEM97 TMIGD1 TMPRSS2 TMPRSS4 TMSB4X TNC TNFRSF12A TNFRSF21 TNFSF10 TNS1 TNXB TOP2A TOX TP53I3 TP53INP1 TP53INP2 TPH1 TPM1 TPM2 TPM4 TPMT TPPP3 TPSB2 TRIB1 TRIM15 TRIM31 TRPM6 TSC22D1 TSC22D2 TSPAN1 TSPAN3 TSPAN7 TSPAN8 TTC22 TUBA1A TUBAL3 TUBB2A TUBB2B TUBB6 TUFT1 TXN TXNDC17 TYROBP UAP1 UBC UBE2B UBE2C UCP2 UGCG UGDH UGP2 UNC5B UPP1 URAD USP53 VAPA VAT1 VDAC1 VDAC2 VDR VEGFA VIM VIP VIPR1 VMP1 VPS26C VPS4B VWF WASL WFDC1 WIPF1 WT1 XDH YOD1 YWHAZ ZC3H12A ZEB2 ZFAND2A ZFAND5 ZFP36 ZG16 ZNF706

Column: 41467_2026_74928_MOESM3_ESM.xlsx-Table_S23-Gene; 41467_2026_74928_MOESM3_ESM.xlsx-Table_S24-Gene
Genes (676): ABCA5 ABCC9 ACE2 ACSL5 ACTA2 ACTC1 ACTG2 ACTN1 ADAM12 ADAM28 ADAMDEC1 ADAMTS1 ADAMTS16 ADAMTS2 ADAMTSL4 ADD3 ADGRL1 ADIRF AFP AGPAT2 AGT AHNAK AHSP AKAP12 ALAS2 ALCAM ALDH1A1 ALDOB AMN ANGPTL1 ANGPTL4 ANKRD40CL ANOS1 ANPEP ANTXR1 ANXA1 ANXA4 AOC1 AOC3 APBB2 APCDD1 APLNR APOA1 APOA4 APOB APOC3 APOE ARHGAP20 ARID3A ARPC1B ASB2 ASCL1 ASCL2 ASPN ASS1 ASTN1 ATG4A ATL1 BAIAP2L2 BASP1 BCHE BEX1 BEX2 BGN BOC BTNL3 C11orf86 C11orf96 C14orf132 C19orf33 C1QTNF12 C1R C1S C1orf198 C1orf54 C1orf56 C3 C7 CA1 CA7 CALD1 CAMKMT CAPN6 CAV1 CAVIN1 CAVIN2 CCDC152 CCDC80 CCL19 CCL2 CCL21 CCL3 CCN1 CCND2 CD14 CD19 CD200 CD248 CD34 CD36 CD44 CD68 CD74 CD99 CDA CDC42EP3 CDH1 CDH17 CDH23 CDH5 CDHR2 CDHR5 CDK2AP1 CDO1 CEBPA CEL CELF3 CFI CGNL1 CHP2 CHRM2 CHRNA3 CHST13 CKAP4 CLC CLDN11 CLDN4 CLDN5 CLDN7 CLEC14A CNN1 CNN3 CNP CNTN1 COL12A1 COL14A1 COL1A1 COL1A2 COL26A1 COL5A1 COL5A2 COL6A6 COLEC12 COX7A1 COXFA4L3 CPE CPS1 CPXM1 CRABP1 CRABP2 CREB5 CRMP1 CSF1 CSRP1 CSRP2 CTHRC1 CTSA CTSC CTSD CTSH CTSL CUBN CXCL13 CXCL14 CYBRD1 CYP2W1 DAP DCLK1 DCN DDC DEFB1 DES DGAT1 DHRS11 DIPK2A DLK1 DNASE1 DNER DPEP1 DPP6 DPT DPYSL2 DPYSL3 DSTN EBF1 EBF2 EBF3 EDNRA EFNA1 EGFL6 EGFLAM EGR1 EHD2 ELAVL4 ELN EMILIN2 ENPP7 ENTPD1 EPCAM EPHB2 EPS8L2 EPS8L3 ETS1 ETV1 ETV6 F13A1 F3 FABP1 FABP2 FABP4 FABP5 FAM3D FAP FBLN1 FBLN2 FBXO2 FBXO6 FECH FGF7 FGFR1 FGFR3 FGL2 FHL2 FIBIN FJX1 FKBP10 FLNA FLRT2 FLT3 FLT4 FMOD FNDC1 FOSB FOXA2 FOXF1 FOXF2 FOXS1 FRZB FSTL1 FTCD FTH1 FTL FUNDC2 FXYD2 FXYD3 FZD1 FZD4 G0S2 GADD45B GAL GAP43 GAS1 GASK1B GCHFR GDF10 GFRA2 GFRA3 GGCX GIPC2 GJA1 GJA4 GJA5 GLI3 GLIPR1 GNAZ GNG12 GNG3 GNS GOLT1A GPC3 GPD1 GPM6B GPR15LG GPR160 GREM1 GREM2 GRK3 GRP GSTA1 GSTA2 GUCA2A GUCA2B GUCY1A2 GYPC H1-2 HAND2 HBA1 HBA2 HBB HBG2 HBM HBZ HCFC1R1 HDHD3 HES6 HEYL HGF HMBS HMCN1 HMOX1 HNF4A HOXB5 HPN HTRA1 HTRA3 IFITM2 IGFBP3 IGFBP4 IGFBP5 IGFBP6 IGFBP7 IGFN1 IGSF10 IL17D IL1R1 IL22RA1 IL40 INA INAVA INSM1 ISL2 ISLR ITGA1 ITGA7 JAG1 JAM2 JCAD KCNJ8 KCNMB1 KCTD12 KHDC1 KHK KIF12 KIT KLF2 KLHL4 KRT17 L1CAM LAD1 LAMB3 LARP6 LDB2 LDB3 LGALS2 LGALS3 LGALS4 LGI2 LGR5 LHFPL6 LIFR LIPH LMOD1 LOX LRIG1 LRP4 LRRC17 LRRC32 LRRC75A LRRN1 LUM LYVE1 LYZ MACIR MADCAM1 MAMDC4 MAP1B MARCKS MATN2 MCAM MEIS1 MEIS3 MELTF MEP1A MERTK MEST METRN MGP MIA MIF MKI67 MLLT11 MMP16 MMRN1 MN1 MOCS1 MOGAT2 MPO MPZ MRC2 MSC MSLN MST1 MT-ND5 MT1H MT1X MTCL1 MTTP MUC13 MUC17 MXRA5 MXRA7 MYADM MYC MYH11 MYH14 MYL9 MYLK MYO1A MYO7B MYOM2 NAP1L1 NBEA NCALD NCAM1 NEFL NELL1 NEU1 NFIB NGF NGFR NHERF1 NIBAN1 NID2 NKX2-3 NKX3-2 NNAT NOG NOTCH3 NPR3 NPY NR2F1 NR2F2 NR4A1 NRP1 NRP2 NTF3 NTN1 NTRK3 NTS NUDT4 OAS3 OAT OGN OLFM1 OLFML1 OLFML2A OLFML2B OSR1 P2RX1 PALLD PAMR1 PARM1 PAX5 PBLD PCK2 PCOLCE PCP4 PCSK1N PCSK5 PDE11A PDGFRA PDLIM2 PDLIM7 PDZK1 PDZRN3 PECAM1 PEG10 PEG3 PENK PEPD PHGR1 PHKG1 PHLDA1 PHOX2A PHOX2B PI15 PLAAT3 PLAC9 PLAT PLP1 PLPP1 PLPP3 PLS3 PLVAP PLXDC1 PLXDC2 PNCK POSTN POU3F3 PPP1R1A PPY PRAP1 PRCP PRICKLE2 PRKG2 PRND PRPH PRRX1 PRSS12 PRSS23 PRSS3 PRSS35 PRSS8 PSD PTCH2 PTN PTPRB PTPRC PTPRD PTX3 PXDNL PYY RAB25 RAB3IL1 RAI14 RALGPS1 RAMP1 RAMP2 RAP2B RARRES1 RASGRP2 RASL12 RASSF2 RBM4 RBP2 RDH10 RELN REN RET REXO5 RGCC RGS2 RGS5 RHOQ RNASE1 RSPO1 RSPO2 RSU1 RTN1 RUNX1T1 S100A14 S100A4 S100A8 S100B S1PR3 SBSPON SCARA3 SCARA5 SCD SCG3 SCRG1 SCT SDCBP2 SELENOP SEMA3C SEMA5A SEMA5B SEPTIN11 SERPINA1 SERPINE2 SERPINF1 SERPING1 SERPINI1 SFRP1 SFRP2 SHISA3 SI SLC15A1 SLC18A3 SLC25A37 SLC26A3 SLC26A7 SLC37A4 SLC38A5 SLC39A5 SLC46A1 SLC4A1 SLC5A12 SLC6A19 SLC6A9 SLC7A7 SLC7A9 SLC9A3 SLIT3 SLITRK2 SLITRK5 SLPI SMIM22 SMIM24 SNTB2 SNX18 SNX29 SOCS3 SOX10 SOX18 SOX4 SOX6 SPARC SPARCL1 SPEG SPON1 SPP1 SRPX SST SSTR1 STMN2 STX3 SULF1 SULF2 SULT1A1 SULT1C2 SULT1E1 SUSD2 SVEP1 SVIL SYNC SYNM SYNPO2 TAGLN TAGLN3 TBX3 TCF21 TENM3 TENM4 TFPI THBS2 THY1 TM4SF1 TM4SF20 TMEM176A TMEM45B TNC TNMD TNXB TOP2A TOX TPM1 TPM2 TRIO TSHZ2 TSPAN11 TSPAN5 TTR TTYH1 TTYH2 TUBA1A TUBB TUBB2A TUBB2B TVP23A TWIST2 TWSG1 UBE2C UCHL1 UGT2B17 UNC5B UNC5CL UPK3B VAMP8 VIM VIP VLDLR VWF WFDC1 WIF1 WNT11 WNT2B WT1 XPNPEP2 ZCCHC24 ZFHX4 ZFP36 ZFPM2 ZG16 ZNF503 ZYX

Column: 41467_2026_74928_MOESM3_ESM.xlsx-Table_S25-Gene
Genes (1022): A2M ABCA5 ABCB1 ABCC9 ABCG1 ABCG2 ABHD17C ABHD3 ABRACL ACAA2 ACAP1 ACAT2 ACE2 ACHE ACKR1 ACOX1 ACSS2 ACTA2 ACTB ACTC1 ACTG1 ACTG2 ADAM33 ADAMDEC1 ADAMTS1 ADH1B ADM ADSS2 ADTRP AEBP1 AGPAT4 AGR3 AHCYL2 AKAP12 AKAP19 AKIRIN2 AKR1B10 ALDH18A1 ALDOC ANK3 ANKRD37 ANKRD40CL ANPEP ANTXR2 ANXA1 ANXA2 ANXA4 AOC1 AOC3 AP3S1 APIP APLNR APOC1 APOE APPL2 AQP8 AREG ARHGAP17 ARHGDIB ARL14 ARL4A ARL5B ARL6IP5 ARPC1A ARPC3 ARPC5 ARRDC4 ASB2 ASCL2 ASPN ASS1 ATF3 ATOH1 ATP1A1 ATP1B1 ATP1B3 ATP5MK ATP6V1D ATP8A1 AVIL B2M B3GALT5 B3GNT5 B4GALT1 B4GALT4 BAMBI BARX2 BCAS1 BCAS4 BCL10 BCL2L11 BCL6 BDKRB2 BEST4 BGN BHLHE40 BHLHE41 BIRC3 BLCAP BLK BMP3 BNIP3L BNIP5 BOLA3 BTG2 BTNL3 BTNL8 BZW1 C11orf86 C11orf96 C12orf75 C1QB C1R C1S C1orf115 C1orf116 C3 C3orf85 C7 C8orf33 CA1 CA13 CA2 CA4 CA7 CAB39 CALD1 CALM1 CAMK2N1 CAP1 CAPN2 CAPN8 CASP10 CASP5 CASP7 CAST CAV1 CAVIN1 CAVIN2 CAVIN3 CCDC152 CCDC68 CCL15 CCL19 CCL20 CCL21 CCL28 CCN1 CCN2 CCNG2 CCNYL1 CD14 CD163 CD164 CD177 CD19 CD24 CD37 CD52 CD53 CD55 CD59 CD74 CD79A CD79B CD9 CDA CDC50B CDCA7 CDH1 CDH17 CDH5 CDHR2 CDHR5 CDKN1A CDKN2B CEACAM1 CEACAM5 CEACAM6 CEACAM7 CEBPG CES2 CES3 CFD CFDP1 CGN CHGA CHGB CHMP1B CHMP2B CHMP4B CHMP5 CHP1 CHRDL1 CHRNA3 CIDEC CIPC CKB CLCA4 CLCN2 CLCN3 CLDN23 CLDN4 CLDN5 CLDN7 CLDN8 CLIC5 CLRN3 CLU CMAS CMPK1 CNIH4 CNN1 CNNM4 CNST COL12A1 COL17A1 COL18A1 COL1A1 COL1A2 COL3A1 COL4A1 COL4A2 COL6A1 COL6A2 COL6A3 CORO1A CORO2A COTL1 COX17 COXFA4L3 CPE CPNE8 CRIP2 CRYAB CRYBA2 CRYBG2 CSRP1 CSRP2 CTDSP2 CTNNA1 CTNND1 CTSA CTSC CTSD CTSE CTSH CTSS CXADR CXCL13 CXCR4 CYCS CYFIP1 CYP2S1 CYP3A5 CYP4F2 CYP51A1 CYSTM1 DAAM2 DAZAP2 DCK DCN DDIT4 DDX60 DEDD2 DEPP1 DES DGKA DHCR24 DHRS9 DMBT1 DNAJB1 DPP4 DPT DSC2 DSG2 DUOX2 DUSP1 DUSP2 DUSP5 DUSP6 DYNLL1 DYRK2 EBF1 ECRG4 EDN2 EDN3 EEF2K EFEMP1 EFNA1 EFNB2 EGLN1 EGLN3 EGR1 EHD2 EIF4G2 ELAVL4 ELOVL5 EMILIN1 EMP1 ENDOD1 ENPP1 ENPP2 ENTPD5 EPB41L4B EPCAM EPHA2 EPHB3 EPS8 EPS8L1 EREG ERO1A ERRFI1 ESYT2 ETS1 ETV6 EZR F11R F2RL1 F3 FA2H FABP1 FABP2 FABP5 FAM107A FAM107B FAM110C FAM13A FAM3D FBLN1 FBLN2 FBXO32 FDCSP FDFT1 FDPS FEM1C FFAR4 FGFBP1 FHL1 FHL2 FILIP1L FLNA FLNB FLT3 FLVCR2 FMO5 FN1 FOS FOSB FOXA2 FOXF1 FOXF2 FRMD3 FRZB FTH1 FUCA1 FXYD3 GADD45A GALNT1 GALNT12 GALNT7 GAP43 GBP3 GCG GCNT3 GDA GDPD2 GGA2 GGT5 GHITM GINM1 GJA4 GLDN GLOD5 GLRX GLTP GMFG GNA13 GNG11 GNG12 GPA33 GPNMB GPR153 GPRC5A GPSM3 GPX3 GRAMD2B GREM1 GREM2 GRTP1 GSKIP GSN GUCA2A GUCA2B H1-2 H2AC6 H2AZ1 H3-3A H3-3B HACD2 HAND2 HBA2 HBB HBEGF HCLS1 HEPH HES6 HEXIM1 HGD HHLA2 HIGD1A HINT1 HK2 HKDC1 HLA-B HLA-C HLA-DMA HLA-DMB HLA-DPA1 HLA-DPB1 HLA-DQA1 HLA-DQB1 HLA-DRA HLA-DRB1 HMGB2 HMGCR HMGCS1 HMOX1 HOXA13 HPGD HSBP1L1 HSD17B11 HSD17B2 HSPA1A HSPB3 HSPB6 HTATIP2 ICAM1 ID1 IDI1 IER3 IFI27 IFI6 IFITM2 IFITM3 IFNGR1 IFNGR2 IFNLR1 IFRD1 IGFBP3 IGFBP5 IGFBP6 IGFBP7 IGSF9 IL10RB IL16 IL18 IL2RG IL32 INAVA INPP5D INSIG1 INSL5 INSM1 IQGAP2 IRF1 IRF6 IRF8 ISG15 ISG20 ITFG1 ITGA5 ITGB2 ITIH5 ITM2B ITPKA ITPRID2 IVNS1ABP JAK3 JCHAIN JOSD1 JUN JUND KALRN KANK2 KCNJ8 KCNK1 KCNK5 KCNMB1 KCTD5 KCTD9 KDM3A KIAA1217 KIT KLF2 KLF3 KLF4 KLF6 KRT20 KRT8 KRTAP13-2 LAMA1 LAMA3 LAMB3 LAMC2 LAMTOR3 LAPTM5 LBH LCK LCN2 LCP1 LDHA LDLR LGALS3 LGR4 LGR5 LIFR LIMA1 LIMD2 LIPH LITAF LMO7 LMOD1 LPIN2 LPXN LRP4 LRRC1 LRRC19 LRRFIP1 LSP1 LTB LURAP1L LY75 LYPD8 LYVE1 LYZ MACIR MADCAM1 MAFF MAL2 MALL MAOA MAP1LC3B MAPK6 MARCKS MARVELD3 MCAM MCL1 MCOLN2 MCUB MCUR1 MDK MEP1A MERTK MFAP4 MFGE8 MFSD2A MGLL MGP MGST3 MIA2 MICAL2 MICU2 MIDN MIER3 MISP MKI67 MLPH MMP2 MMP28 MMRN1 MOB3B MPC1 MRC1 MRGPRF MS4A1 MS4A12 MSLN MSMO1 MSRB3 MT1G MT1H MT1M MTMR11 MUC12 MUC13 MUC17 MXD1 MXI1 MXRA7 MYBPC1 MYC MYH11 MYL12A MYL12B MYL9 MYLK MYO15B MYO1D MYO1E MYO5B NAAA NABP1 NAMPT NAP1L1 NCF1 NCOA7 NDFIP2 NDRG1 NDUFA1 NDUFB3 NEDD9 NET1 NEURL1B NEXN NFIL3 NHERF1 NHERF4 NKX2-3 NME4 NNMT NOTCH3 NPC1 NPEPPS NR1I2 NR3C2 NR4A1 NT5C3A NTN1 NUDT4 OAS1 OCIAD2 OCLN ODC1 OGN OLFM4 OPN3 OPTN OTOP2 P2RY1 P3H2 P4HA1 PACSIN2 PAG1 PAPSS2 PAQR8 PARM1 PARP1 PARP12 PARP4 PAX5 PBLD PCK1 PCSK1N PDCD4 PDCD6IP PDE3A PDE9A PDGFRB PDK4 PDLIM1 PDLIM3 PDLIM7 PDZK1 PECAM1 PERP PEX26 PFKFB3 PFKP PGCKA1 PGM5 PHLDA1 PHLDA2 PHLPP2 PHOX2B PI3 PICALM PIGR PIGZ PIM1 PIP5K1B PITX1 PKIB PLA2G2A PLA2G4F PLAAT2 PLAC8 PLAC9 PLAUR PLBD1 PLCG2 PLCXD1 PLEKHA7 PLEKHB2 PLGRKT PLIN3 PLN PLOD2 PLP1 PLPP1 PLS1 PLVAP PMP22 PNPLA2 POF1B PON2 POSTN POU2AF1 POU5F1 PPARD PPARG PPP1R14A PPP1R14C PPP1R18 PPP2CB PRAP1 PRCP PRDM1 PRDX6 PRELID2 PRELID3B PRELP PRKCD PRR13 PRR15 PRR15L PRSS12 PRSS23 PRSS3 PSCA PTGDS PTK6 PTP4A1 PTPN6 PTPRC PTPRF PTPRH PTPRJ PTPRR PTTG1 PTTG1IP PYY RAB11FIP1 RAB9A RAC2 RAMP2 RAP1B RAP2B RASGRP2 RASSF6 RBM47 RBPMS RCAN1 RCAN2 REEP3 REG1A REG4 REP15 RETREG1 RETSAT RFC4 RFK RGMA RGMB RGS2 RGS5 RHBDL2 RHEB RHOB RHOF RHOU RHPN2 RIN2 RIOK3 RMI2 RND3 RNF103 RNF149 RNF7 RRAGC RSAD2 RSPO1 RSPO2 RTN4 S100A10 S100A4 S100B S100P SAMD9 SASH3 SAT1 SBDS SC5D SCARB1 SCD SCGN SCIN SCNN1A SCNN1B SCNN1G SCP2 SDCBP2 SDHD SECTM1 SELENOM SELENOP SELENOS SEMA3C SEPHS2 SEPTIN1 SERPINB1 SERPING1 SERTAD1 SFN SFXN1 SGK1 SGK2 SH3BGRL2 SHROOM3 SI SIAE SIPA1L3 SKP1 SLC15A1 SLC16A1 SLC16A3 SLC16A9 SLC17A4 SLC17A5 SLC1A1 SLC20A1 SLC20A2 SLC25A25 SLC25A5 SLC26A2 SLC26A3 SLC2A1 SLC2A5 SLC30A10 SLC35A3 SLC35D1 SLC35F5 SLC39A14 SLC3A1 SLC40A1 SLC49A4 SLC4A4 SLC51B SLC5A1 SLC6A19 SLC6A8 SLCO2A1 SLIT3 SMAD3 SMAP2 SMCO4 SMIM14 SMIM31 SMIM5 SMOC2 SMPD1 SMPDL3A SNRPD1 SNX9 SORBS1 SORL1 SOWAHA SOWAHC SOX10 SOX6 SP100 SPARC SPARCL1 SPATS2L SPEG SPI1 SPIB SPINT2 SPPL2A SPRED2 SPRY2 SPTSSA SQLE SQSTM1 SRGN SRI SRPX SRSF5 SST ST3GAL3 ST3GAL4 STAG3 STK17B STK24 STMN1 STX3 STYK1 SULT1A2 SULT1B1 SUSD6 SYNM SYNPO2 SYTL2 TACC3 TAGLN TAX1BP3 TBC1D10C TBX10 TBX2 TCEAL3 TCEAL4 TCF7L2 TCIM TCL1A TDP2 TENT5A TESK2 TFF1 TFG TFPI TFRC TGFB1I1 TGM2 THY1 TICAM1 TIMP3 TINAG TLCD4 TLR3 TM4SF1 TM9SF2 TMBIM1 TMBIM4 TMC5 TMC8 TMCC3 TMCO1 TMEM158 TMEM164 TMEM171 TMEM181 TMEM236 TMEM238L TMEM37 TMEM45B TMEM50A TMEM59 TMIGD1 TMPRSS2 TMSB4X TNC TNFAIP2 TNFAIP3 TNFRSF21 TNFSF10 TNS1 TNXB TOP2A TOX TP53I3 TP53INP2 TPH1 TPM2 TPM4 TPMT TPSAB1 TPSB2 TRIB1 TRIB3 TRIM15 TRIM31 TRIM36 TRPM6 TSC22D1 TSPAN1 TSPAN3 TSPAN7 TSPAN8 TTC22 TUBA1A TUBAL3 TUBB2A TUBB2B TXNDC17 TXNRD1 TYMS UBE2B UBE2C UCP2 UGCG UGP2 UNC5B UPP1 USP53 VAPA VAV1 VAV3 VDAC2 VDR VEGFA VIM VIPR1 VMP1 VWF WASL WFDC1 WIPF1 WT1 XDH XPR1 YOD1 YPEL2 YPEL5 YWHAZ ZFAND2A ZFAND5 ZFP36 ZFYVE28 ZG16 ZNF165 ZNF706 ZZEF1
